Paper: PMC12283246
Source: Rummagene, which extracts columns of genes from supplementary tables. Genes are given as human symbols even where the study used another organism, and not in the table's order.

Column: JCMM-29-e70742-s001.docx-0-Necroptosis
Genes (58): TLR4, TNFAIP3, MYC, RBCK1, TICAM1, AXL, HSPA4, CYLD, BECN1, IKBKG, MERTK, CASP8, LRRK2, ANAPC11, RIPK1, TNFRSF10B, TNFSF10, TLR3, CSNK1A1, HSP90AA1, NAP1L1, GSK3B, TNFRSF1A, IKBKE, MAP3K7, CBL, CHUK, FADD, SHARPIN, PRKAA1, TNFRSF10A, ZBP1, TNF, MAPKAPK2, CDC37, RNF31, BCL2, PELI1, TRAF2, BIRC3, TRADD, AURKA, RIPK3, MLKL, HSPA8, TYRO3, MIB2, STUB1, TBK1, FASLG, OGT, PRKN, TANK, BIRC2, OTULIN, FAS, IKBKB, PPM1B

Column: JCMM-29-e70742-s001.docx-0-Pyroptosis
Genes (65): IRF7, RRAGA, NLRP1, GSDME, GPX4, MEFV, NLRC4, TREM2, GZMB, GSDMC, PRKN, RRAGC, GZMA, FADD, NLRP3, TLR4, BAK1, PYCARD, CARD8, CHMP2A, IRF2, HMGB1, GSDMA, AIM2, CASP3, TP63, CHMP3, GSDMB, CHMP4C, NEK7, NLRP9, PINK1, PLCG1, TNF, IRF1, EIF2AK2, PRF1, CASP8, PKM, NLRP6, CYCS, CHMP7, CYLD, CHMP4B, CHMP6, DPP9, TP53, CASP1, RPTOR, BAX, DPP8, DDX3X, CHMP4A, SPATA2, ZBP1, IL18, IL1B, CHMP2B, IL1A, GSDMD, ELANE, PLK4, CASP5, CASP4, NAIP

Column: JCMM-29-e70742-s001.docx-0-Ferroptosis
Genes (39): TFRC, ALOX12, PEX12, LPCAT3, SLC39A7, LTF, PEX7, ACSL4, SQSTM1, AGPS, FASN, DPP4, NCOA4, FTH1, SLC11A2, GNPAT, ALOXE3, NFE2L2, ALOX15, TF, ACSL1, STEAP3, HMOX1, CD36, TMEM164, SLC7A11, ALOX5, TP53, FAR1, PEX10, NQO1, GPX4, POR, MPO, ACACA, ALOX12B, PEX3, AIFM2, ALOX15B

Column: JCMM-29-e70742-s001.docx-2-ACACA
Genes (38): CASP8, ALOX12B, CD274, AXL, BIRC2, ALOXE3, AIFM2, ACSL4, AKR1C1, AGPS, AURKA, CARD8, BIRC3, ACSL3, ANAPC11, BECN1, CASP5, ALOX12, CHMP4C, CBL, AKR1C2, CDC37, CASP1, ACSL1, BCL2, CHMP4A, CHMP6, CD36, ALOX15, CHMP5, ALOX15B, CASP4, CHMP4B, CASP3, CHMP3, AKR1C3, ALOX5, AIM2

Column: JCMM-29-e70742-s001.docx-2-CHUK
Genes (36): DHFR, HMGB1, DPP9, GCH1, DPP4, GSDMB, HMGCR, FASLG, DHODH, CISD1, ELANE, GZMB, GCLC, CSNK1A1, CYLD, GZMA, FTL, FAS, FDFT1, FAR1, CISD2, GSDMD, DPP8, GPX4, GNPAT, GSK3B, FTMT, FADD, GSDME, EIF2AK2, DDX3X, GSDMC, GSDMA, FTH1, GSS, FASN

Column: JCMM-29-e70742-s001.docx-2-HSP90AA1
Genes (37): NFE2L2, MBOAT1, MPO, LCN2, IRF7, MAP3K7, NEK7, MIB2, NFS1, HSPA5, MBOAT2, LTF, NLRP3, HSPA8, IRF2, NCOA4, MERTK, IKBKG, NAIP, HSPA4, IKBKE, MLKL, MYC, LRRK2, LPCAT3, NLRP1, IRF1, NLRC4, IL18, IL1A, NAP1L1, MEFV, NLRP9, MAPKAPK2, IKBKB, NLRP6, IL1B

Column: JCMM-29-e70742-s001.docx-2-OGT
Genes (37): TANK, RPTOR, PLK4, PEX12, PRKAA1, PRKN, PLA2G6, SQLE, RIPK3, SLC7A11, PLCG1, SLC40A1, RRAGC, PPM1B, STEAP3, PEX10, SLC11A2, PCBP1, PEX3, SHARPIN, POR, SLC3A2, RIPK1, RRAGA, SPATA2, STUB1, PEX7, PROM2, PELI1, RBCK1, RNF31, OTULIN, PRF1, PKM, PINK1, PYCARD, TBK1

Column: JCMM-29-e70742-s001.docx-2-TF
Genes (17): VKORC1L1, TNFAIP3, ZBP1, TP53, TREM2, TNFRSF1A, TRADD, TNFSF10, TYRO3, TLR3, TLR4, TNFRSF10A, TFRC, TNF, TICAM1, TNFRSF10B, TRAF2
